Paper: PMC10771525
Gene lists read by software from the paper's tables and supplementary files (Rummagene). Names were converted to human gene symbols, whatever the organism studied; row order is not kept.

Column: 42003_2023_5739_MOESM4_ESM.xlsx-GPCR_panel-CXCL14_agonist-GPCR_ID; 42003_2023_5739_MOESM4_ESM.xlsx-GPCR_panel-CXCL14_Antagonist-GPCR_ID; 42003_2023_5739_MOESM4_ESM.xlsx-GPCR_panel_control-GPCR_ID
Caption: a A volcano plot of gene expression (891**2**)  Supplementary Data 2
Genes (148): DRD3, MC4R, CXCR2, SSTR3, P2RY4, MCHR1, GLP1R, HTR1A, MC1R, NPBWR1, FFAR4, PROKR2, CCR9, MLNR, NTSR1, MC5R, FPR2, PTGDR2, PTGER2, ADRB2, CCR2, PTGER4, CALCR, AGTR1, MC3R, ADRA2B, ADRA2A, OPRM1, GCGR, TACR3, SSTR2, CCR10, CCKBR, CNR1, NPFFR1, PRLHR, OPRL1, AVPR1A, CCR5, TBXA2R, F2RL1, CCR1, PROKR1, F2RL3, VIPR2, HTR2A, ADRB1, CCR7, DRD4, HTR1F, OPRK1, FPR1, CXCR1, PTGIR, CRHR1, XCR1, CRHR2, DRD1, CXCR4, TRHR, ADRA2C, FSHR, NMUR1, GALR1, ADORA3, GALR2, LPAR5, UTS2R, PTAFR, CXCR3, AVPR1B, CHRM2, EDNRA, MTNR1B, TSHR, PTGER3, P2RY6, HTR1B, GLP2R, HCAR2, RXFP3, MCHR2, HRH3, CHRM3, CMKLR1, CHRM4, GRPR, S1PR4, LPAR3, GIPR, CCR4, CMKLR2, ACKR3, LPAR2, S1PR3, OXTR, OPRD1, HTR2C, KISS1R, P2RY2, TACR1, F2R, MRGPRX2, S1PR2, C5AR1, MTNR1A, S1PR5, CXCR5, AVPR2, GPR55, PTH2R, SCTR, CX3CR1, CCR6, CHRM5, GPR119, HRH1, APLNR, HCRTR2, GPR35, HRH2, SSTR5, P2RY12, VIPR1, ADCYAP1R1, EDNRB, CNR2, BDKRB1, LTB4R, CCR8, NPY2R, HTR5A, NPBWR2, DRD5, HCRTR1, TACR2, P2RY11, CCKAR, CHRM1, BRS3, BDKRB2, ADRA1B, LHCGR, HTR1E, PTH1R, CXCR6, NPY1R, CCR3

Column: 42003_2023_5739_MOESM4_ESM.xlsx-orphan_GPCR_panel-CXCL14-GPCR_ID; 42003_2023_5739_MOESM4_ESM.xlsx-Orphan_GPCR_panel_control-GPCR_ID
Caption: a A volcano plot of gene expression (891**2**)  Supplementary Data 2
Genes (75): ADGRG3, GPR26, GPR50, MRGPRX4, GPR88, GPR135, LGR5, GPR83, GPR37L1, GPR139, GPR52, GPR176, GPR18, GPR37, P2RY8, OPN5, GPR149, LGR4, GPR107, LGR6, QRFPR, GPR6, GPR4, GPR32, GPR137, GPR152, GPR171, ADGRB1, ACKR1, MRGPRF, LPAR4, GPR75, GPR78, HCAR1, GPR25, GPR20, OXGR1, GPR3, SUCNR1, GPR61, GPR162, ADGRA1, GPR39, GPR148, GPR85, MRGPRX1, GPR45, ACKR5, GPR31, MRGPRE, ADGRB3, MRGPRD, GPR84, GPR65, GPR183, GPR101, ADGRB2, GPR12, TAAR5, GPR15, GPR142, GPR151, GPR173, GPR161, GPR157, GPR141, GPR27, GPR17, CMKLR2, GPR143, GPR146, GPR132, GPER1, CCRL2, GPR150
